Source: Rummagene, which extracts columns of genes from supplementary tables. Genes are given as human symbols even where the study used another organism, and not in the table's order.

Genes (7): NUDT15 TPMT CYP2C9 CYP4F2 CYP2C19 DPYD CYP2D6
Column: CTS-13-798.nxml--Genes_enzymes
Caption: the enzymes included in this study were estimated using previously published studies. 9 , **1**  Estimated white population frequencies of phenotypesCYP2C9CYP2C19CYP2D6DPYDTPMTCYP4F2NUDT15fVL/F5

Paper: PMC7359946
